Gene lists read by software from the paper's tables and supplementary files (Rummagene). Names were converted to human gene symbols, whatever the organism studied; row order is not kept.

Genes (16): ICOSLG, TNFSF9, VTCN1, CD86, CD48, CD80, CD70, TNFSF18, HHLA2, LGALS9, TNFRSF14, CD200, PDCD1LG2, TNFSF4, PVR, CD274
Column: ijgm-14-5807.nxml--Genes; ijgm-14-5807.nxml--Immune_Checkpoints
Caption: positive correlation with certain biomarkers of these immune cells (Figure 11E and F and **Table 3**)  Correlation Analysis Between CD70/ICOSLG and Gene Biomarkers of Immune Cells in STADCorCD8+ T cellCD8BT cell (general)CD3ECD2B cellCD79AMonocyteCD115(CSF1R)TAMCD68IL10M1 MacrophageIRF5COX2(PTGS2)M2 MacrophageVSIG4MS4A4ANeutrophilsCD11b (ITGAM)CCR7Natural killer cellKIR2DL3KIR2DL4KIR3DL1KIR3DL2KIR3DL3KIR2DS4Dendritic cellHLA-DQB1HLA-DRAHLA-DPA1BDCA-1(CD1C)BDCA-4(NRP1)CD11c (ITGAX)Th1STAT4STAT1IFN-g (IFNG)TNF-A (TNF)Th2STAT6STAT5AIL13TfhIL21Th17IL17ATregCCR8STAT5BTGFb (TGFB1)T cell exhaustionCTLA4LAG3TIM-3 (HAVCR2)GZMB

Genes (32): HLA-DPA1, IL10, IL17A, HLA-DQB1, CD3E, KIR2DL4, LAG3, STAT4, GZMB, IL21, HLA-DRA, STAT5A, STAT5B, CCR8, KIR2DS4, STAT1, CD2, IRF5, KIR3DL1, CTLA4, KIR3DL3, CD79A, KIR3DL2, CCR7, MS4A4A, VSIG4, CD8B, IL13, STIM1, CD68, STAT6, KIR2DL3
Column: ijgm-14-5807.nxml--Description

Paper: PMC8455902
